Source: Rummagene, which extracts columns of genes from supplementary tables. Genes are given as human symbols even where the study used another organism, and not in the table's order.

Genes (10): AGTR1, C3, C3AR1, C5AR1, CXCL2, EGR1, ITGB2, PNOC, VCAM1, VEGFA
Column: JIR2023-2975581.nxml--Degree
Caption: ranked the top ten nodes for each set of the three different topological measurements (**Table 3**)  Top ten nodes in topological analyses of degree, betweenness, and closenessC3VCAM1ITGB2AGTR1VEGFAC3AR1THBS1CCL2IGF1CXCL2

Genes (10): BST2, C3, C3AR1, C5AR1, CCL2, CMTM6, CXCL2, ITGB2, PNOC, VCAM1
Column: JIR2023-2975581.nxml--Closeness

Genes (10): AGTR1, C3, C3AR1, CCL2, CXCL2, IGF1, ITGB2, THBS1, VCAM1, VEGFA
Column: JIR2023-2975581.nxml--Betweenness

Paper: PMC9845045
